Paper: PMC10104878 (part 74 of 99)
Source: Rummagene, which extracts columns of genes from supplementary tables. Genes are given as human symbols even where the study used another organism, and not in the table's order.

Column: 41419_2023_5788_MOESM3_ESM.txt--Unnamed_531
Caption: on five independent GBM expression datasets for all the human TFs [33] (Supplementary Table **S2**)  Supplementary Table S2
Genes (194): PDE1A TACR3 WDR33 HNRNPDL GPR101 RCE1 AMBP TMEM254 INSL3 PRLH DPF2 PDGFB FCN2 ABI3 MBOAT7 RNF123 MCL1 VPS4B RFNG SPATA9 CSRP3 AKR1C1 IL22 PRKACG PCIF1 ZNF239 KHDRBS2 C8orf74 PRKDC SPAG8 CGN TNFSF11 SLC4A1AP TAS2R9 TPM1 JAK3 DGKE RNF125 TAAR8 OR2F1 NUTM1 OR11A1 NCSTN GPR20 CFAP74 HSPA12B ROGDI IPO7 ADGRA2 CHIC2 THAP2 OBSL1 DOCK8 F13B NLRP3 CDK13 ZBTB7A SEMA3G CLDN17 L3MBTL1 ASB4 ATG3 SLC12A9 RAB11A B3GNT7 ARMH3 SIL1 GABRA6 SPTBN2 WASF1 SRPX PHOSPHO1 CAMKV DHX9 IAPP G2E3 AMER3 PSG3 CBX5 CARNS1 CDC14A BMP8A TAS2R3 UNC5A RHBDF2 DSC2 SUSD4 SLC22A8 WNT11 CARMIL3 NACC2 SEPHS1 IGSF21 ITIH4 ZNF232 CUBN CFAP299 DYNLRB2 ROPN1 FUT7 CLTA IRF4 MOSPD1 TTBK2 DIP2C CYP19A1 IL18 SCNN1A SEH1L OLFML2B ZBP1 RYR2 CTNND1 PERM1 ZNF619 SSTR4 SPRR1A RPS21 ASPSCR1 CIB4 TNFRSF8 BLK LSM5 NFKBIL1 IPO13 MFAP3 CABP5 HTR1F PTK7 ADGRD2 UBXN6 PRIM2 MTSS2 ZFP14 KCNB2 FBLN1 RHO DNAJC5G TPSD1 MAGEC3 STAT2 ZNF280A CPXM2 HNF4A BANF2 TRIM31 ANXA13 CDA PODN CHRNA5 BCL2L1 SIK2 GLB1L COX10 KRT4 TMED9 ADAM11 GABPA GEMIN7 TRIM50 SRI FAM3A EFNB1 PLAU BIN1 SLC7A4 RNF121 SLC22A11 SRC NFATC2 CFDP1 PGBDF AQP8 NTSR1 TSSK2 ACTB ATF6B SCAMP1 TMEM92 TNP2 PCYT1B JRK COL11A2 ABCB11 THBD CELSR1 ARG2 C20orf173 SSX3 CALCA FLYWCH1 KLHL2 VPS26C POMC

Column: 41419_2023_5788_MOESM3_ESM.txt--Unnamed_532
Caption: on five independent GBM expression datasets for all the human TFs [33] (Supplementary Table **S2**)  Supplementary Table S2
Genes (193): CCNA2 TAT CIB3 SC5D CELA3B ITGA9 SYT7 PTPN2 NPR1 FOXJ3 DMXL2 CASP7 APBA1 DENND3 OASL SYDE1 TBX6 SLC17A9 CNPY4 DMAC2L SLC10A3 ZNF529 RGS9 CDHR1 CTRB2 TSNAX SFTPC TRIM27 KIR2DL3 SREK1 TAS1R2 KLF14 FRMPD1 SLC22A14 PRKCE C11orf16 UBAP2 RGS12 PCSK4 PPFIA1 SERPINA6 SPMAP2 HAGHL CNBD2 SCTR NPAS1 OR1D2 BEGAIN GTF2H1 KCND3 OR10C1 COL11A2 DDX54 GSTA1 IL24 SART3 ZNF839 FBXO40 TUFT1 PDYN TADA3 FHIP1A ARMCX1 PIGL GHRH UPK2 SPDEF PIK3C2A PIK3CG GSTT4 MAP3K9 INPP5K PKNOX2 OR12D2 PRKG2 INVS SLC6A4 FNDC7 ASGR1 GABRA4 ADAMTS2 CD2 SCAF8 TCTN1 CNGA1 KLC3 PARVG KRTAP8-1 ADARB1 ANKRD33 HMGA1 SHARPIN MTHFSD NR1I2 IL17A CCDC57 HNRNPH3 AP3B2 GIPR AQP5 DGCR2 REEP4 CTAGE4 FBXO5 SLC45A2 BAIAP3 IRS4 HES6 MTHFR ZNF45 ARFGEF2 SYCE1 HDAC6 INPP5F SMARCA1 AGPAT4 OTUD7B GNL3L PTGDR2 RHOBTB3 SLC25A10 SEMA4G EHD2 NAB1 F11 SPRR3 TRAPPC11 RTEL1 NUP210 PRLH CCDC9 GBX1 SLC25A2 PLP2 GFRA2 NEU3 SLC30A6 SPOP NDUFA9 CYP2C9 ACBD4 ARHGAP42 TRIML2 NEU1 OSCAR GPR4 HECTD4 HTR7 GGT1 AMMECR1L SIGLEC8 ABCB5 CRYGC LPIN3 EPO CSTPP1 DIAPH1 KLK4 ANKRD40CL TFB2M CTSG KRT6B TNIP1 VAPA TEDDM1 PIP4K2B ST3GAL4 CYP3A43 FSTL3 SSTR3 PLCG2 TNFSF8 NLGN2 DNAAF3 LPCAT2 DLGAP2 TBX10 SHANK3 TRIM17 RHBDL1 NECAB3 LYVE1 SMAD6 TSKS UCP3 EDA2R HRH4 KCNG4 BTG1 FIBCD1 BEND5 GP9 QRSL1

Column: 41419_2023_5788_MOESM3_ESM.txt--Unnamed_533
Caption: on five independent GBM expression datasets for all the human TFs [33] (Supplementary Table **S2**)  Supplementary Table S2
Genes (190): NRAP ESR2 SSTR1 CD79A SKP1 PSG9 WRNIP1 THRAP3 CSRNP3 EIF2A SIGLEC7 NEBL INTS3 ADGRG5 POU2AF2 CPT2 NES YEATS2 MTO1 ZNF717 DCPH1 SERPINA10 NCR2 INPP5B CITED4 WNT3 GPBP1 PRPH2 NKD1 SPATA16 OR1D2 TBX21 MISP C20orf141 SMCR8 HHIPL2 CYLD CFHR4 ITPR3 C6orf58 RNF41 FOLR3 KIAA1755 SLC18A3 PCDHGC5 DPYSL4 NUP50 PDS5A OR51E2 CASP10 TNMD TEF RNASE4 GALNT14 MSC AVPR2 PSMD4 TTLL3 MPP3 TFDP1 MAT1A SPINK1 TMEM140 AGBL5 AMN PVR MLH3 KPNA3 TTC28 OLFML2A MYO19 CDKN2D FAM110B FUS AMDHD2 RASAL1 TBL1Y GIP ANGPT4 WWC1 HIPK3 TYROBP NOX1 KRT12 PPM1A NUP88 SEMA4G HSDL1 NEUROD6 HSD17B14 CDHR1 GPER1 USP49 CLEC4D SIGLEC8 C1orf105 DYNLT2 RDH10 BAHCC1 PMEL NPPB ADGRB3 DUT TRADD RARRES1 H2AZ2 TXNRD2 LRRN2 PPIP5K2 TBX10 CYP2C19 WDR93 PAIP1 USP2 CENPU SPPL2A FAIM2 SCN2A CEP70 PLEKHG6 SLC22A6 FOXN4 B3GNT9 RAB11B UPK2 DOCK10 TNNT3 NSMF TAB2 PSG5 VPS53 UPB1 RBMXL2 AFAP1 KRI1 PLEKHG3 C6orf163 SLC14A2 GFRA3 RBPMS IVL POR CRYBB2 RAB6A NUDT22 C17orf78 METTL5 BLTP1 SQSTM1 MMP16 LRFN1 PLEK ZNF821 RBM48 CD276 STAR FNDC8 MYBPH SLC5A4 CDK5R2 R3HDML XRRA1 ZNF536 NYX HRH2 SBNO2 BORCS6 IL12RB1 COQ3 MOB3B ATF1 NPHS1 PDK3 SPATA3 KRT9 OR10J1 LYSET ITGA9 TBCD COMMD8 VNN2 STPG2 RAB3D PODXL2 ZNF117 CLDN7 H1-7 MAGEB4 SEMA4F JAK3

Column: 41419_2023_5788_MOESM3_ESM.txt--Unnamed_534
Caption: on five independent GBM expression datasets for all the human TFs [33] (Supplementary Table **S2**)  Supplementary Table S2
Genes (195): CPO SYNGR4 UCP1 LAMA3 ATG16L1 SNRPE KPNB1 ACSBG2 CEACAM19 DLG1 EDA ASPG PCGF2 FHOD1 ZSCAN16 THRAP3 GSTA1 C22orf31 GPR135 GSTT4 RFC4 HTR1A BMP8B MCF2 CDK5RAP1 SOD3 XPOT ATAD3C ADRB3 RIN3 NAPSA PUS3 MIER2 BRME1 UNC93B1 H1-7 NTRK1 NGLY1 OTUB2 SPN TAF5 AFM C9orf40 AMBN GRHL2 EFNA3 MIXL1 WNT5A SULT2B1 RPS20 KRT81 MYCBP2 NFKBIL1 ACOX3 RBMXL2 RAB6A MYH13 TMEM40 RARS2 IBSP HAND1 OR1F1 TECTA NRF1 NPHP4 GNG13 EDDM3A GRK6 MRPL12 LMTK2 TAS2R3 LRRC3 SSX2 POMC FHIP1A ABHD14B MB LGALS3 NHLH1 SPRTN ATP6V1A KRT76 COL14A1 PPP1R2C TSPOAP1 PIP4K2B SDF2L1 RPS2 ZFAND6 ADAM7 TRADD PAGE4 SCN2B PRAMEF12 PYY IL6R CACTIN TMEM95 KLHL1 CD209 SPATA32 LCE1B GH2 ITGA2B CIROZ PLOD1 ZNF280C WTAP FUT9 PYGM L3MBTL1 INTS3 HLA-DOA TOR1AIP2 ST8SIA2 TMEM140 SLC34A3 DISP2 KCNK15 ZSWIM8 SLC22A8 IFNAR1 GRIA4 IGFN1 BRSK1 SPARCL1 RNF5 TP63 UPF3B TEX13A FTL ADGRB1 XRCC3 SSTR3 FZD9 S100A13 PGM5 OLA1 ZFP30 KCNQ1 TFAP4 CTSW RFPL2 SMIM3 ZFAND5 DZIP3 TMPRSS6 OPRL1 MCU SERPINA4 NOX1 TRPM1 DDB2 MYEF2 PRR5 AMELX PLLP EPM2A TMEM158 HSPB3 HMGB1 PTP4A2 PIGR EDN3 TBX10 MESP2 ITGB1BP2 KRTAP1-5 RBM14 C16orf78 HTR3A PRODH2 MAGIX MED14 LOXL1 IL36R CNTNAP2 VTN FSCN3 ARNT REL MED7 FXYD2 PLA2G6 CD47 TBX4 CSTB UPK1B PAK4 SH3BP4 LRRC14 GLOD4 TRMO GTF3C4 ITIH6

Column: 41419_2023_5788_MOESM3_ESM.txt--Unnamed_535
Caption: on five independent GBM expression datasets for all the human TFs [33] (Supplementary Table **S2**)  Supplementary Table S2
Genes (195): IL37 PHTF2 SH3TC1 KCNC3 RAB1B MC3R INPP5J FNDC5 MLX ZNF213 RASL11A MASP2 SARDH C19orf44 DPY19L4 RECQL5 TSC1 ASTN1 KCNQ4 ADRB1 CCNK CCKAR CEP76 CLDN14 FBXL18 PROP1 TLR1 DES ATG2A ABLIM2 OR12D3 RNF111 TEKT5 SCD MED14 CARD10 TUBA8 SSTR4 UPK3A PHF1 CMA1 GPR21 TET3 CTTNBP2 AFF3 OR10H3 KLF6 SPP2 AVPR1A MLH1 MLST8 SRC ARMCX4 ITPRIP CD40LG BPIFB6 UCHL3 ADGRE2 KRTAP17-1 SMTNL1 CIDEC ADH6 FAT2 ZNF512B C6orf58 TBX6 VEGFC WRN ARFIP1 ACTR3 CHPT1 TPSD1 TGFBR2 SDHA AQP10 SULT1E1 DCTN1 ZNF436 GLMN PYY ZC3H7B OR3A1 ANTKMT NPR1 FHDC1 PPL SLC4A7 H4C13 HDAC7 TGM6 MCFD2 THAP2 TAB2 WNT10B CENPO PCIF1 ADA2 NTN3 CSE1L SMARCC1 ARHGAP23 INHA AQP7 PLPPR2 TRHR PRKCH PHLDB1 ZACN CD84 WNT9A SAYSD1 GABRA6 PPIG PRRX2 C14orf93 SLC61A1 CFHR2 BDKRB1 GIMAP5 WFDC11 AMHR2 PLCH2 LDLR TUT4 UCP3 PLP2 NKAIN3 GHRH OAZ1 GLIS1 P3H2 MEP1B NLGN2 MAGEC2 WDR47 MYEF2 HDHD2 SERPINB10 PRDM11 DNTT HTR5A ABO ITIH1 F2RL3 ZNF208 PROM1 MAP2K2 FERMT1 H2AC18 SPATA32 APOL2 GP2 RANBP17 TFAP2C TNFRSF25 TEAD4 PITPNM1 LRCH2 CLPB TSPAN6 KRT20 GUCA2A HSPB9 HACL2 CLEC2B ATP6V1B2 ZFP36L2 RNPS1 TAP2 KLK4 TBX5 PDE6A SGSM3 VCPKMT RTEL1 MAGEC3 PPP2R5E ZKSCAN8 ADAM11 CACNA1D KLRC4 LRFN1 CETN1 CXCL17 IDUA PPP1R3E WDR44 HPRT1 CRYBA4 TACR1 TXNDC2 HRK KALRN SERPINB13 RASGRF1

Column: 41419_2023_5788_MOESM3_ESM.txt--Unnamed_536
Caption: on five independent GBM expression datasets for all the human TFs [33] (Supplementary Table **S2**)  Supplementary Table S2
Genes (184): KLK4 IVL TBX19 MATN1 SLURP1 MVD LONP1 LIMK1 SQSTM1 RPL3 TRARG1 CASP1 FLYWCH1 MCFD2 CACNB1 NCALD TACR2 IMPACT FGF8 RNF186 TUB LRIT1 PAICS ACTN2 CDC37L1 SPMIP5 BORCS6 CHRM4 MAP7D1 MTMR6 POLR1B MRPL58 FCN2 TRIM10 FASTKD1 SLC15A3 RARG PANK2 RNF133 PATZ1 CACNG8 PCF11 COQ10A SPTBN4 CTCFL KAZALD1 TFF3 PRR30 ACTA1 RIOK2 VDR GABRB2 SERPIND1 PHF2 KLC3 SPATA12 LRIG1 RHBG TMPRSS15 PCGF6 YPEL3 TNKS RIPK3 RUFY2 TFE3 EXOSC2 CDKN1B TAPBPL SUV39H1 GABRR2 DVL2 HDAC11 FBXL5 ELK3 VWA5B2 ZNF646 CXXC1 ETS1 HTR7 ITIH4 ZNF213 CHD4 FBRS DCDC2B GNG8 ANG SLC43A1 NAPB LHCGR CABP4 ADAM10 HUNK GHSR NTNG2 GP5 TRPC5 NPHP4 OR10J1 TCL1A RNASE4 VWF NEURL1 SAG DRP2 GPR19 P2RX6 VRTN AHCYL1 MAPK11 HNF1B UMOD PDHA2 AQP8 NCAPH2 DHX29 CCDC197 MYH7B PDIA6 CHST8 SPTBN2 TRMO ZNF280A TNNI3 AKT3 DNHD1 FAM3D HMGN4 TTF1 WIPI1 GUCY2F HSPG2 GRSF1 SSX5 NTRK1 MS4A2 SPTSSA CDC7 C3orf70 SEC31B CPNE7 UNC5A TUBGCP2 SPATA31H1 EMX1 INPP4A TCF3 SAR1B GPR27 CDH11 TEX38 ERAP1 COX6B2 IL5RA RPL5 SERPINB10 FMNL1 AP3S2 ATP2B3 LPAR3 CPE ECE2 TMEM190 UBE2G2 OR1G1 ACE2 ELSPBP1 AAK1 PLS3 GPR15LG MECOM LRRC25 NCKIPSD OTOF ZNF23 EPB41 PIK3C2B ERO1A ARFGEF3 VASP STXBP2 APOL4 PRR14 IL12RB1 GBX2

Column: 41419_2023_5788_MOESM3_ESM.txt--Unnamed_537
Caption: on five independent GBM expression datasets for all the human TFs [33] (Supplementary Table **S2**)  Supplementary Table S2
Genes (184): OR2F1 RPL19 FGFR4 GLUD1 IL12B NTN3 KBTBD7 GUSB MUC1 NUP43 TAF10 CYP4F8 CHRNA4 PPP1R9B ALOXE3 ATP10A ATN1 PRICKLE3 PNPLA2 CDC27 ADH5 ZNF574 IL36A PGLYRP4 PLXNB2 TCL1B FADD CD200R1 VPS37A HEMGN SEMA3B CEP170 ITGAE MEF2B PRR7 CCNB1IP1 PLSCR1 SCARA5 ANO3 GLYR1 TSSK2 KCNE1 CLDN9 TRIM31 RIMS4 PADI4 ST3GAL4 CCDC197 SPRR1A KMT2A SYT7 LCE1E SH3GLB1 WDR88 BMP8A RIN3 SLC30A2 ZNF75A MAP3K6 FBXO24 TGM3 SLC43A1 GPR176 SHOX SYNGR4 TRADD LRRC15 UBE2G2 RPL4 MTMR7 CSF3 CRHR2 GUCY2D CTSE VAC14 TRIM56 MAPK14 XDH MED23 VAX2 OR12D3 GK TEC PPP4R3B CASP10 CEND1 H1-3 TANC2 LCT NKX1-1 NPBWR2 TNFSF4 ATP6V1C1 ARTN CACNG6 SRSF7 MAP1A ADAT3 DYRK1B MALL CDC5L CARD14 AKAP4 CFAP410 TACSTD2 CSF2 SERPINB8 PCID2 GDI1 NCR2 IL13 TMEM95 CNR1 MIXL1 SLC2A10 NCALD ACSM3 RAB9A FGF8 MOB1A GLE1 ATP4A DYNC1H1 EIF1AX ACVR1B SLC22A6 PRKRA CATSPERZ SOCS3 SFTPA2 POLR3GL WDR75 TADA2B CIT HYAL1 TBKBP1 SUN5 SGTA CCL17 MYH8 ACTN3 REL ARHGEF15 SORCS1 RAB26 CHST12 SIGLEC7 FBP1 PADI3 CBLN1 CRIM1 SLCO5A1 LUC7L TP63 EDC3 TMEM176A RBPMS2 RAB2A EPN1 RIPOR1 ZNF3 MMP11 ZNRF4 FRMD4B HMGCS2 BCL6 SEC14L3 DCLK2 QSER1 KDM8 DYDC2 C10orf67 DHX40 PSORS1C2 PROP1 SRC ARMC8 CCN5 BSND CD47 IQSEC1 GIP SPTBN4 ATP2C2

Column: 41419_2023_5788_MOESM3_ESM.txt--Unnamed_538
Caption: on five independent GBM expression datasets for all the human TFs [33] (Supplementary Table **S2**)  Supplementary Table S2
Genes (190): DDX43 TSPYL2 ARHGEF28 PAX4 SLF2 REL PPP1R9B OSMR B3GALT2 RPLP0 ZNF614 CEP78 CILP ARIH2 STAR TEX13A CD22 IHO1 IL5RA CYLD VSX1 CLEC10A HNRNPH2 CYP4A11 INF2 NTSR1 ZDHHC15 ZNF362 ISL1 TMUB2 ATP4B SPMAP2 AVP FGF5 SCRT1 IL36RN PRPF38A LARGE1 GDF5 HMGA1 SFT2D3 OR1A2 PAPOLA RFLNA TAF7L PTK2B TMEM267 UNC93B1 ZDHHC19 LILRA5 KALRN KRT17 CD177 CGA SLC22A23 SUGP2 CACNB1 FAM194C CEP57 EGFL7 BMP10 KIFBP SLAMF6 CASP10 CACNB4 GRK5 DEPP1 CCL17 TBX4 SMCR8 RRP12 GIPR NFATC2IP RNLS PTGIR TRPA1 SSH3 TIAL1 GARIN4 P2RX2 COG1 APBB1 ZNF771 PAGE1 CPNE7 PKIB SLC17A9 TBXAS1 RPL27 ARPC2 TGM2 CLSTN3 NECTIN1 PBLD HMHB1 SLC6A2 PTMS NMUR1 PIGF ABHD2 RPS19 ZNF669 KIFC2 NUTM1 IAPP MEGF6 SLC22A6 PPIF SLC38A7 GUCY2C TSG101 BGN UPB1 ZZEF1 INA ASB7 PTGDR ZC3H15 HGFAC TMEM151B TMEM109 TCP11 SNRPN OR2H1 BMP3 PKHD1 RBM34 PAIP1 CALU CDK2AP1 PACS1 PRB3 RAB3D DPP10 BMP8A AK8 PTGER2 DYNLT2 PI4KA APOC3 ST7 PMM2 PGAP4 CA7 G0S2 VEGFB CDH23 DNPH1 H1-7 IDI2 SLC9A6 SHB JAG2 GPX2 TCF3 FRMPD1 RAB40C KRT6B TRIM52 SGCG KRT31 ARAP3 IGL SPPL2A CARD14 GOLGB1 ADAD1 OSM MAST4 PLGRKT SHBG C22orf31 ALDOB PAK1IP1 ATF2 SERPINH1 YBX2 CCN5 PPP3CC NAPSA MISP RPAIN MLXIPL HLA-G SS18L2 RPL7A PRSS55 AQP6 CYP2D6 SLC7A4

Column: 41419_2023_5788_MOESM3_ESM.txt--Unnamed_539
Caption: on five independent GBM expression datasets for all the human TFs [33] (Supplementary Table **S2**)  Supplementary Table S2
Genes (191): OPRD1 H6PD PPP1R37 HOXB1 TSACC C1orf54 RAP1GAP ABO ANXA10 CCPG1 RPS6KA6 JUP CAMK1G CYP4F8 SLC6A6 CTF1 IL31RA SIGLEC7 ATP8A2 UNC93A RTL6 PHF6 SLC39A7 GTSF1L TUB DBF4B GJC2 CD93 MAGEF1 UCP1 ZKSCAN7 NBPF10 TCL1A VCF2 ADAMTSL1 MAP4K5 KRT23 MRPL33 CACNA1A WNT1 ATG5 ZNF804A FASTKD1 PNMA3 DLEC1 GDF2 TCP11L1 AVPR2 CEACAM6 FXYD5 LSM2 RNF114 FKBP6 RBFOX2 DLX2 HBE1 PIP4K2B GNB5 DCAF11 RAG2 FAM107B FUZ BCL6 PUM1 SUCLG1 PDRG1 LTA4H RPL13 TMPRSS6 OR51B4 KCNN4 N4BP1 PEX5L CCR10 NXPE4 TRPC5 LHPP LRRC15 PSMD4 LINGO3 CLIC5 MAML3 MLYCD TNK2 LILRA4 NEMP1 H1-6 BRME1 CYP2C19 KLK14 MTHFD2L GATA2 NOS1 GRIK5 CACNB1 STAC2 NECTIN1 TEKTL1 KRT2 CABYR SLC22A11 KCNA1 EOGT IL13 FABP7 ANGPTL3 ZNF397 TAS2R3 USP15 INA KIF2B SYDE1 CARD14 SPDEF AWAT1 TFDP3 GRIN1 KRTAP8-1 CENPF REX1BD TECTA SACK1A MEP1A ABCC3 H3C11 FXR2 OR2F1 ACVRL1 PVALB LRFN2 UBE2V2 PLA2G3 CAMSAP1 F5 DMBT1 VCAM1 KCNJ15 XYLB TRAF2 MESP2 OR2J2 CCDC90B DNAJC4 APOBR ADAM7 TNFRSF10D ARFGAP2 BEX3 HSPA12B CASQ2 ALAS2 KCNC1 SLC22A8 AKAP6 PIN1 ESRRA N4BP2 KRT32 NFATC2IP ZFPL1 THSD4 RPL39 INSL3 CCL11 FADS3 MYO1F IL17A RUSF1 EXOC3L4 PDLIM2 PTOV1 TNP2 CACNA2D1 SHQ1 SLC2A5 RETN GPR61 SLC75A1 IVD MYO3A GGNBP2 KANK3 STC2 FXR1 ATP6V0A1 HSPE1 SLC24A1 GGA1 SLC28A3 EPS8L3 GARIN3

Column: 41419_2023_5788_MOESM3_ESM.txt--Unnamed_540
Caption: on five independent GBM expression datasets for all the human TFs [33] (Supplementary Table **S2**)  Supplementary Table S2
Genes (180): ST3GAL2 PDX1 MTAP RDH8 CSNK1A1 GPR84 SLX4 IFNA6 SULT2A1 ITFG2 GPR31 CD58 RAB3D ST3GAL5 NEU3 TFAP2D PGAP4 HDAC6 ATP12A NUP85 ZSCAN12 HDHD3 TRMT13 KCNA2 H6PD SLC25A27 PMEL TERF2IP SCN2B ZC3H15 ZNF460 ARCN1 BCAS4 PHOX2A TEC ATP9A OPRM1 LYZ ARMCX4 AHSP TOX4 TSR3 ZMIZ1 MLANA RPL15 SLC17A2 UCP3 PAXBP1 REPS2 TMCO2 WNT10B HRH2 DPPA4 FAAH NOTCH3 ADAM12 ARID3B NCDN APOBEC1 GNA11 KLK1 TCHP CHST2 BOP1 DEFB129 NKAPD1 MIOX TOB2 NLGN2 IDO1 ENAH SYNGR3 PNLIP HAS1 GRM5 PIDD1 IFNL1 AQP3 KLK4 OR2F2 MYH14 NUP43 ATP10A SLC43A3 PLA2G12B OXSR1 SYTL3 RAD1 MDGA1 MLF1 PLA2G2E DDX25 IFT122 HFE PKN2 TERT FKBP10 SMPD1 OR51E2 TSPAN6 SCGB1D1 SRP54 PITX3 ALOX5 MUC13 ARPC5L GZMM GCKR TSSK2 COL1A1 PEAR1 UBA2 CPNE6 FAM120A KIF16B CD48 GAPDHS CCL22 GAL3ST4 ARHGDIG SPRN CACNA1B SOAT1 GKN1 VAC14 GRIK5 KLHL22 C10orf95 UROC1 LIPF ATP1B3 HLA-DRB1 BPIFA3 RNF148 LMNTD1 MNMIP1 P2RX3 B3GNT4 CHST3 FLYWCH1 NKD1 FLT4 ANP32E TNFRSF10D ZNF512 MOAP1 DUSP7 SNRPG NKX2-1 CIB3 LPIN3 TSPAN4 INPP5B ARL17A KSR1 TFF2 AMBP GJA8 UGT3A1 NECTIN1 BICDL1 PLCL1 RARS1 IER3 PDGFC MARVELD3 ARF3 RARG TTC38 PRMT2IP NEK1 VWA3A TNP2 HNF1B ACVR2B SQLE PBOV1 RNF26 PYY LIN7B

Column: 41419_2023_5788_MOESM3_ESM.txt--Unnamed_541
Caption: on five independent GBM expression datasets for all the human TFs [33] (Supplementary Table **S2**)  Supplementary Table S2
Genes (188): KLC2 TAAR2 HMGA1 GALNT11 INCENP NUP188 DUSP21 SLC22A6 WNT6 AMELY GHSR GJA9 NUDT21 MRPS12 ACTN3 CXCR6 CBLC SPTLC2 PRR35 HAS1 IQCF1 YBX2 BLTP2 CLEC4M ZC3H7B CPA2 RBM26 ADGB PGBD1 BMP6 ODAD1 KCNA3 H2BC14 HPX CHPF PURA TEX11 CCDC178 FAM8A1 TGM3 LARGE1 PTBP2 KMT2A TCL1A NPFF RGS16 CYP2F1 PANK1 CARD14 WNT5B B2M NECTIN1 ZNF213 CNTN2 TRMT1L CEACAM4 POU5F2 SCAF4 PROS1 DOK3 HGF RCOR3 RGS12 ZNF580 CDH8 BCR DIPK2B KIR2DL1 NHERF4 ATP6V1E1 H2AZ1 RPAIN TNNT1 DOK2 PLCL2 LECT2 MYO3A VPS37B CD79A TSKS MRPL45 CLXN KIR2DS4 ANO2 NOD2 TRIM56 DCLK1 RGS8 BRME1 ADGRG3 LOX AWAT1 TEFM OR52A1 SYNE4 MCL1 FGF16 RABGAP1L CCN4 TGFBR2 NAA25 KCNS3 TBCA SUMO1 CXCR5 PNLIPRP1 RALGPS1 FOXP3 BSN NRTN TUT1 ZNF440 SP110 RBM15B CLTB GRHL2 MAGED1 MROH7 RNF214 SIT1 OR2J2 CDKN1B UBA2 RAX RTN2 TTBK1 FGF4 SP4 SULT2B1 DLGAP3 VTN GAB4 MRPS27 MORN1 CASKIN1 DGAT2 CIDEA MTMR8 TNR FBRS GNRHR ARHGEF12 PELO CCNF AVPR1B BBS9 PCSK6 SRP19 SYT4 EPX ASXL1 DRG2 PRND SLC15A4 CASQ2 SMC3 RECQL CD58 KCNA1 N4BP2L1 TEX13B MRPL38 ITIH6 STAR SRD5A2 ATAD2B LHFPL1 C11orf16 ABCG4 TMEM95 CLIP1 SLC34A3 RHOT1 TRMT1 TMEM25 GJD2 GTPBP3 SYT15 AHSP TEKTL1 ASAP3 NDUFB8 FBXO24 KPLCE HAGHL SPTBN1 RAD52 PHLDA1

Column: 41419_2023_5788_MOESM3_ESM.txt--Unnamed_542
Caption: on five independent GBM expression datasets for all the human TFs [33] (Supplementary Table **S2**)  Supplementary Table S2
Genes (183): PTH FLT3LG IGFBP2 RASL11A SLC6A4 PRX ERRFI1 DEFB119 SDK2 OGFOD3 ENPP7 TAF4B PRSS50 TRPM5 LHX3 TNFRSF12A MERTK TEC TBCE CASR HAP1 NAV1 ZNF341 PGBDF TM6SF2 SKAP1 ANKRD33 KCNA4 RBM15 PRELP THOC7 SLC39A13 ELAVL1 PIK3R5 MVK MPL TRPC5 PHF6 PFDN4 PIERCE2 NF2 KAT6B RAB3A GSDMD OR5I1 ATP6V1A MLN ZBED3 TH ADH6 NFASC TMPRSS2 AAAS ATP6V0E1 CNGB1 NHERF2 CLTA ART1 ZNF783 SEC61B NFKBIB AQP6 TPSAB1 DNAAF2 RAB1B GNAI3 ZNF79 NAA15 MBD5 IRAK3 STAG3 GHSR MT1H MSH2 SLC22A8 FAM174B LRIT1 OR2B6 EPB41 SLC22A11 SPATA25 PSG5 AFP HNF4A PTGIR PLAAT2 CATSPER3 SHANK1 RAD18 SLAMF1 DDX18 COPZ2 SYCP1 ABCC6 MAP3K12 SHC3 PURG SSRP1 WDR48 LHX1 CACFD1 GJB5 EXOG ERP44 OSBPL7 PSG6 KDR VMP1 DZIP3 SLC30A2 SLX4 ZMYM5 NXNL1 ZDHHC7 SPRYD3 SRC CD79B LYSET POGZ LSP1 PYY MAGEA8 CD63 ITGB3 OSGIN2 UBA3 OVOL2 HRH2 FAM222A ANKEF1 LYN INTS11 PLA2G10 TMEM174 GTPBP8 CNPPD1 CDHR1 RUNX1 ESRP2 LARGE1 ATP1B1 PNPLA2 CUZD1 NECAB1 C8B PON1 ST3GAL3 NOL6 SEH1L RETNLB TTC22 DNAJB13 PPIL6 ASB14 CCNB3 DOT1L GLYCTK OR2F1 GCN1 TAS2R13 ZCCHC2 PTPN1 MAGIX CCL16 FNDC7 TG APBB2 VPS26C CPT1A ANXA7 OR2J3 DUOX2 TIMM17B H4C11 KCNB2 TMEM98 CREBZF NEK1 ZMIZ2 RPL19 KLK1 SLC25A10 LY6K

Column: 41419_2023_5788_MOESM3_ESM.txt--Unnamed_543
Caption: on five independent GBM expression datasets for all the human TFs [33] (Supplementary Table **S2**)  Supplementary Table S2
Genes (187): RPL22 C19orf33 PRNP PKLR GRK6 FBXW10B MYH7 CR1 DNPH1 MAGI1 GREM2 FAIM2 ZNF839 H2AP HBQ1 MYH14 RSRC2 LETM1 SIGLEC9 KCNB2 TRIO OR2S2 DNHD1 MLNR IRAK4 RPS28 IKBKE TAOK2 BTG3 SHFL CACNG5 STIL DOK1 ZRANB1 LSMEM2 PLXNA1 THRA FUT7 TMCO1 DLG3 KLF16 ACTN4 IFT74 ZC3H7B FASTKD3 PECAM1 MRPS34 RASGRF1 LYZL4 TUBA1A REV3L TP53AIP1 TRIM7 GANAB GJA10 SFT2D3 FAM124B NCR2 PBX1 SLC28A2 CORO6 ERAP1 DNASE2B SPMAP2 GLP2R RELT SERPINB13 MYO1B STAU2 BSND DNAAF8 MRPL22 DAPL1 ECEL1 CALML6 CYP27C1 TAP2 TNR INSL3 INSL6 GRPR AKAP4 TACSTD2 GABRB2 FLVCR2 RAET1E RDH16 TREM2 MVB12B MMP19 CALHM2 XPNPEP2 TAF4B PON1 CELA2B MYADML2 TDG PMM2 GNPTAB AFF2 LILRA3 PPP1R9A POMT2 GC KCNC3 PRDM11 SLC5A2 ECM1 KRT3 DLGAP2 SF3B1 H1-7 POLDIP3 SHARPIN SLC19A1 ABCB5 HTR3A SLC22A6 TMPRSS3 ATP6V1G2 SNORC ACTN1 TSPYL2 SLC12A6 GHRH TMPRSS13 PTPRA PITPNB FCMR CLDN9 PPM1M TRIM50 CACNB1 SCAMP2 HES2 ATG4D RBMS1 IL22 TGM4 SP7 MAP4K1 NPAS3 CTSW UTP20 DEPDC5 ZNF510 BRMS1L MAML2 PMEL ZFP36L1 RBCK1 TSPAN1 KCNA10 OR7C2 SYNPO2L RNF186 GABRQ AP2A2 DLGAP3 KIF17 IDH1 CLEC2B CREB1 AGMAT LLGL2 MEMO1 DAND5 TRPS1 KRT5 MBD3L1 CYP4A11 SYPL2 HTR6 NPRL2 MUC15 NT5DC3 HSD17B14 RBM17 GNAT1 PHKB TLX3 VPS52 TEX13A SAGE1 MLLT10 DEFB125 PNO1

Column: 41419_2023_5788_MOESM3_ESM.txt--Unnamed_544
Caption: on five independent GBM expression datasets for all the human TFs [33] (Supplementary Table **S2**)  Supplementary Table S2
Genes (177): DGKG KCND3 ARHGEF15 SLC18A1 PTCH2 TSPAN4 AKAP8L HIC2 SEMA4G MTMR9 MINDY2 PNISR ZBTB22 IGFALS PI15 GRM7 SAXO1 ATG10 CCDC178 TRIM17 LPAR4 CHI3L1 FARS2 FIGNL1 POGLUT1 ARID3B LOXL2 SCGB3A1 TNFRSF4 PLG TMEM222 MYO9B GDF11 OR2W1 AGBL4 ACTRT2 RHAG HTR5A TNFAIP1 ARMCX3 KBTBD11 C3orf18 ATOSB CACNG6 MIXL1 SYCN OSBPL10 CACNB1 KCNV2 FLI1 OTUB2 GAL3ST2 PSMD4 SPRR2B CNOT2 SIGLEC7 SLC1A7 TCEAL3 KIF1A HTATSF1 INSRR L3MBTL3 ARPC2 RAD51AP1 PLPPR2 TRIM40 GIP TMPRSS6 MYO1D MRPL38 TMEM127 SASH3 CASP3 DHH RARRES1 ZAP70 AOC3 MMP11 PCDHGA3 BBS9 SH3RF2 ARNT PNRC1 GALNT17 SPPL2C ATP6V0A1 PAX8 JMJD6 CACNG8 CASR CSNK1G1 YWHAZ NAP1L1 PPIL2 FOXO3 IDI1 TIAM1 COQ7 KRT36 PTGER4 SMARCA5 NPHS2 ITGA2 LRP2BP ZNF223 CEP290 ITIH2 STRA6 KIN TBL1Y HCN1 SHCBP1L DNAJB12 THRB GAPDHS RHEX KRT9 IGL ADAD1 ENSA THSD4 C4orf17 SLC24A2 RABL6 SPP2 GRAP2 KRT84 RPS6KB2 DLGAP1 EDRF1 GLRA1 KCNH4 HNRNPU NAV1 CHIA ACIN1 CAV3 PPP1R2C COX10 CIITA TFF2 ARLN COMMD8 CENPQ HNF4A NOP2 CALCA DLGAP2 L1TD1 DUT RPL27 GRWD1 GAGE1 RABL3 ZBTB32 TSPAN32 GPR27 TM4SF5 HEXD KBTBD6 NDUFA5 EVA1B UBL3 CCDC42 ASPH SHKBP1 PPP6R2 KRT33B MCM5 ADM2 GLA GPHB5 PHYHIPL SMARCC1 GRHL2 PLEKHG5 CAPZA1

Column: 41419_2023_5788_MOESM3_ESM.txt--Unnamed_545
Caption: on five independent GBM expression datasets for all the human TFs [33] (Supplementary Table **S2**)  Supplementary Table S2
Genes (178): CEP44 NOL4L PDE6A CLNS1A TMEM234 PPP4R3B SF3A2 NNT NF2 KLRD1 KIZ RHO STAG2 EPB41L4B IQGAP1 ZFP42 SLC9A5 TJP3 MYD88 CRLF1 LPP TBX4 LRFN5 BMERB1 RPL30 GFUS KCNC3 TULP1 CAMKK2 GNG7 DENND2D ITGBL1 MYO18B ITIH1 PADI4 CNNM2 MT1H CDC25C FHIP2B SLC30A2 TRIM9 NAP1L3 NKD1 VAMP2 SPMAP2 IL17A RALA CASP10 RAB3IL1 ZBTB32 LCMT1 OR2S2 CD6 SP140L MRPS25 KDSR CDK15 ETV5 KLRC3 TMPRSS2 ODF4 BICDL1 CAPZA2 RBP2 LARGE1 NKX2-1 MESP2 TNFRSF8 CD151 HEATR1 DRD2 ELK4 ADAM20 RAB22A NSD2 MOS ZNF460 CSRP3 CPN2 EHBP1L1 RPS6KA5 GNAT1 ADAMTS20 ADAMTS18 MAP3K13 PHF3 SHMT2 ZFYVE28 TKTL1 SLC30A10 DUSP5 CCDC197 HOXB9 MAP3K8 CARD14 POMK POLRMT PAGE4 ATP2B1 TTC22 CSN2 NRAP RGS11 TGM3 OR10H1 EXOSC1 DLX4 RUBCN AAMDC GUCA2A OVGP1 CYLC2 KCNE2 RARS2 HDAC6 RAPGEFL1 SLC1A7 ATP6AP1 KIF15 RBM47 JAG1 ECE1 GAS2L2 EDAR TFF1 U2AF2 KRTAP10-11 LTK GRK6 PUM1 SYNGR1 C6orf58 ARHGEF12 CHRNA4 GFRA4 OR7A17 FXYD7 ADAM12 ZDHHC4 TACR2 RPS6KA4 PRKN CYP2A6 MTMR10 NPFFR1 CLEC4D SRSF1 IL17B DST UBL7 CROCC THNSL2 KLF14 SSX5 HPCA CST2 FHIP1A IL1RN RPN2 CNDP2 ITGB6 FHL1 KLK13 FAM50A SPEN SHQ1 NID1 PTDSS2 GPR135 FAM194C SPATA2 MEGF11 ALDH3B2 ZNF132 KRT35 CCNJL POLR2A SPATA16

Column: 41419_2023_5788_MOESM3_ESM.txt--Unnamed_546
Caption: on five independent GBM expression datasets for all the human TFs [33] (Supplementary Table **S2**)  Supplementary Table S2
Genes (183): RPL37 ZNF222 UQCRB RAB7A TNFRSF10C KRT76 ALDH1A2 CAST RHOF PTPN22 HES7 ACRV1 ARHGEF39 SPDEF GNMT TNFRSF9 ASB10 G6PC2 NBN NCR1 RABGGTB NRP2 INPP5A DENND4B PRRC2A MAP2K7 RBBP4 UBE2D2 ZBP1 GART ZBTB7B MTMR12 MAB21L4 FGD2 CACNA2D2 LTB4R C3orf18 P2RX1 PRSS55 TRAK1 FSHB BMP8A DYRK1A APLP2 NYX TNS1 DPY19L4 NOS1 RPS6 MTARC1 SCG5 TNMD PLCH2 H1-3 TTPA IVL GOLPH3L HS6ST2 BUB1 ANKMY1 WDR47 SBK1 NOP14 CREBBP TMCO5A SPATA2 WFDC9 BMP10 IGL NENF MUC13 PDE6G NIN GAPDHS SLC35D1 SH2D4B KCNJ12 ACVR2A CNGB1 TLL2 CSNK1D OR7C2 ADAP2 MBNL2 N4BP2L2 IL31RA HRG TRA2A SLC11A2 ACTN2 MYH10 KRT31 GLUD1 TFB1M FBLN1 NXPE4 ZSWIM9 ECEL1 GJA8 ADORA2A KNDC1 HLA-B KRT85 ACVR1B NUP155 PARP11 GTPBP4 ADO SUPT3H CD79A MTERF3 HESX1 CCDC70 KRT38 ZFHX2 LRRC75B UNC45B RS1 NGLY1 SLC12A6 FOXL1 MYL10 PICALM GUCA2A ING4 UNC13D GATA1 PYGO2 ZNF500 DNASE2 ZFP91 CCDC88B KCNH1 RBP4 ATP1A3 SLC22A11 CWC25 MAU2 B3GNT4 FOXC2 SCNN1A GGTLC1 PRIM2 BTRC ZGPAT TEKT5 GZMK CD7 SRSF5 TRIM46 TPSB2 MACROH2A1 UBA1 RASGRP2 ZSCAN2 C4orf17 ZNF460 ATOSA SPATA31H1 DNAAF1 AP1M1 FBXO9 KCNK6 RXFP3 NOL6 CHST4 MYT1 SRSF3 CITED2 CPED1 SPMAP2 KCNK10 KCNK17 TLR6 NGB CYBB KCNB2 COL13A1 DEFB126 TEX11 NOS3 FSHR KIAA0408

Column: 41419_2023_5788_MOESM3_ESM.txt--Unnamed_547
Caption: on five independent GBM expression datasets for all the human TFs [33] (Supplementary Table **S2**)  Supplementary Table S2
Genes (178): PTPRG RGSL1 BCL2L11 ALPP ANGPTL7 TEX13A ROM1 TNFSF8 GABRP ARHGAP26 ZRANB3 SFRP5 BICDL1 RNFT2 HIF3A SPTLC3 MTPAP MICAL1 PAQR5 GPR15LG KIF22 TRPM3 ISG20L2 CYP2B6 TAX1BP3 TCL1A MMP11 NOTCH3 BORCS6 SACK1H GUCY2F MBD3L1 ODF4 TEX38 RNF151 FGF4 DIXDC1 ARAP1 PRPH2 TRIM14 MAN2B1 UBA3 GCNT4 ZC3H12A GNRHR COL13A1 ARMC6 RNF130 BRINP2 SLC39A6 SLC17A9 BUB1 NUP50 PLA2G12B IFT81 POLB GP2 PRSS55 P2RX6 RGS7 PROCA1 ZNF221 HMHB1 NFKBIE TFPI2 PPP1R2C FZD1 PRKDC ZBTB40 KCNJ1 ATP11A ZNF468 JRKL CPA5 KCNA2 OVOL2 SH3RF2 MAPK9 NPAS1 CYP2C19 OPALIN GFRA3 TNFRSF10D ADAMTS12 SLC22A13 METTL1 TCEAL4 GSPT1 DNAH1 NREP TLL2 FBXO24 MROH2B PRLH KHSRP SLAMF7 HSD17B2 PRKACG SEC11A PLOD3 IKZF1 SETD1A CLEC10A NPFFR1 DTNB EGFL7 UBAP2 UPK2 TRIM46 CHRND TM4SF5 CHD4 BMP3 MXRA8 KCNS2 CRTAM OGDHL AGAP2 IL5RA TMEM268 VWA5B2 VWA3B CHTOP L1CAM DKK4 SPATA31H1 SLC25A24 TMPRSS6 SLC35H1 CD81 PAX4 MT1H TLX3 PDSS2 DOC2B ACTR6 IHO1 ANXA7 GML ARHGEF1 CDC37 USP46 HLA-B UBE2J1 CD40 SH3GL2 SLC34A3 NOVA2 CD40LG KREMEN2 TMPRSS4 GID4 IL1RAPL2 GGT1 PTPN22 VCP C6orf58 DCSTAMP SLC22A1 RPL37A PIP HDHD3 ZNF395 NECTIN4 MPL TUBGCP2 LANCL1 COP1 UNC5A TPSD1 SARDH KCNA1 ARHGEF5 ZP4 THRA IL13RA1 RHOH DR1

Column: 41419_2023_5788_MOESM3_ESM.txt--Unnamed_548
Caption: on five independent GBM expression datasets for all the human TFs [33] (Supplementary Table **S2**)  Supplementary Table S2
Genes (180): TMPRSS3 FAM151A GPN2 RIPOR1 RAD54B UPK1A KLC3 INSL3 AZU1 P2RX1 RBM26 RBCK1 NF1 WIZ FRS3 INO80D FAM161A DCST1 ERF FAM110B LCE3D CRHR2 RHO TCEAL1 KRTAP1-3 C8orf74 UGT3A1 CARD8 TAPT1 NDST3 RPS6 NECTIN1 RAP1GAP SBNO2 NRCAM KCNJ5 OR10H1 SPMAP2 PCDHGA3 CA5B PEAK1 ZNF771 PRPSAP1 SPRR1B DZIP3 OPRPN MORC2 CA6 MATR3 TP63 NIBAN1 SLC22A1 FBXO3 SLC39A8 PRSS33 EPOR ADAM8 RB1CC1 SCN4A DSCC1 MAB21L4 MYO7A MLH3 P2RY2 OTUD7B TOX TTLL5 DUOXA1 ABHD17A CDHR2 SFTPB FLYWCH1 SYCN HTR4 CUL3 CFAP410 TNPO1 RNF43 NDRG4 NEK4 AMN KCNQ2 NCR2 MYRF P2RX6 SERPINF2 ETAA1 DYRK1A AQP3 AANAT UPK1B LAD1 GPR85 TNFRSF13B SEC11A AMBP TBC1D10C TBATA PDPK1 FBXL18 TNS4 UTP4 R3HDM1 CPNE7 TRIR RPL38 CNNM3 DLK2 ATG16L1 NOX1 NIN TRIM17 GP9 PPP2CB MADD CFHR4 LYZL6 AXL EBI3 WDR59 NSMCE4A FUT7 PRR14L GOLGA1 KLF3 ADAMTS7 TAS2R3 TNFRSF25 SLC38A6 POU2F3 TTC22 SPN EFNA2 CENPH TNS1 BEX2 TCP1 ODF1 SFT2D3 BRMS1 IDUA MRPL47 CSTB RCC1L SPATA12 NEURL1 TNFSF18 GGN UBASH3A GYPA ALPK1 ASIC1 TUBB1 SALL3 SLC22A7 OR8B8 ZNF117 ANO2 SLC33A1 CLDN9 CLASP2 FZD6 ASB15 MYEOV KLK1 VPS45 ATOH8 CAVIN1 NOX4 ETS2 CD300C SRPX2 LDOC1 TNFRSF4 TMEM154 MPO TNFAIP1 KLHL11 UMOD SCO2

Column: 41419_2023_5788_MOESM3_ESM.txt--Unnamed_549
Caption: on five independent GBM expression datasets for all the human TFs [33] (Supplementary Table **S2**)  Supplementary Table S2
Genes (176): FZD7 DEGS1 RAD52 COBLL1 NFATC2IP PRDM14 GORASP2 E2F5 CEP63 BPY2 CRP TIMP2 LDLR RPLP2 EDAR UCP1 SUCLG2 NR1I2 PSD4 HYAL1 MS4A12 MYBPC3 SPINK5 GPATCH4 NCOR2 IL19 ANAPC2 RHEB TRIM61 MNS1 HCRTR2 P2RX5 BCL2L10 SLC25A12 RAD51AP1 CDC50B CDK17 LZTFL1 CYP46A1 ADAM28 KRT9 PGLYRP4 GAB1 CLU PAPPA LYPD4 AADAC NFE2L1 CREB3L1 ARHGAP4 ARL4A NDC1 EPB41 UPK2 GP9 PTGES OVOL2 KCNK5 SFTPB TRIML2 FOSL2 ASPG GDF2 FBLIM1 DLGAP1 LDLRAP1 CADM3 CTNNA3 KPNA1 SPPL2C GPR132 CENPO ACAP1 SOCS1 COX6A2 PIWIL2 TMPRSS2 FASN A4GNT FSCN2 SLC26A3 SACK1A LRRC43 PPP2CB VCF1 TMPRSS6 CCDC70 TTC38 DPP9 TNK1 GRSF1 MFNG PYY TNFRSF9 RSPH6A SYCE1 IL2RG RORC TSKS MNMIP1 ATAD5 CAPN10 SLC1A1 MYO15A TRAM1 USP53 PDZD7 ZBTB37 ELMO1 ARTN KCTD20 PGAP3 LYNX1 CAMP PLXNB2 UBXN1 RDH14 ALOX12B CPNE6 ELL ZRANB1 UNC45A TRMT2A TERF2IP PTGFRN TRAF4 DIP2B CCDC77 CDK20 EPO PRPSAP2 CD164 ZNF695 ERBIN CD40LG ABCG5 API5 KPLCE RAB27A NOX1 CRYBG2 DIMT1 TMEM40 AFF2 PDGFD P2RY4 CKM ASB12 TNFRSF4 OR51I2 OR1A2 P2RX6 TCF25 FOSB INSR SMARCE1 IL17B BNIP2 TMEM225 TMEM145 SKA1 PML CDH5 ZFYVE16 TPO MLXIP CASR MUC3A DDA1 POLR1C SPC25 TAAR5 SGSM2 RPUSD4 COL5A3 VCF2

Column: 41419_2023_5788_MOESM3_ESM.txt--Unnamed_550
Caption: on five independent GBM expression datasets for all the human TFs [33] (Supplementary Table **S2**)  Supplementary Table S2
Genes (188): VIPR2 CDK15 INA CETN1 SIRT5 RSPH6A MDM2 UMOD TRAF3IP3 TNFRSF4 DOC2B PLAGL1 TP53AIP1 DMPK TNK1 CSN1S1 ATP6V1F TNNC2 CSH2 CALCA ADRA1A WHRN AVL9 SPMIP8 SCAP CABP4 PAEP RAB33A WNT11 AVPR1A ABO ZBTB47 AGFG1 HCAR1 FARS2 FAM20A CD1C NLRP10 SDK2 HCN2 OPTN OSGIN1 MED16 TIA1 H2BC9 PSG6 NRXN1 SLC45A2 RCN3 CALY CTIF PSMD11 PPP4R3B KCNMB2 DOK5 GTPBP1 GHSR SLC22A14 MAJIN AHCYL1 OR2K2 IP6K1 P2RY4 ACBD4 HSPBAP1 ADGRE1 IL9 GPR135 GNG13 ZSCAN4 CCNP ABCC8 ECT2 LCOR NUP98 FHDC1 ALG3 PEX11B CCR8 LIPE KRT14 RAPGEFL1 SLC27A2 PIWIL1 SOX14 RHBDL1 LRRC20 CMSS1 PIGO SMAD5 USP15 DCHS1 AP1M2 CTPS2 SFT2D3 GSTT4 CXCR5 IQSEC1 LBP XYLB BAX SLC30A10 GSTK1 TPSD1 ACP3 HBZ CNGB1 PDE11A RPL37A ST7 RBMS2 APOBEC3D THRA CSRP3 ROS1 STAT6 TRIM29 TRIM31 GUCY2C CNOT4 PDX1 WDR4 GFOD1 LRPPRC TIAL1 VPS45 MRAP SF1 GMCL1 SMPDL3A RPS3 OPRPN ETV1 FGFR1 VEGFA HSP90B1 TMEM190 HRH2 L2HGDH TNFRSF10C TMEM248 ATXN2L SOX4 KRT9 C1orf159 ZSCAN10 PRR16 TIGIT GPR101 SLC35C1 ZBTB1 ABCG8 PGK2 KCNAB2 ARHGAP35 LYLDT1 TRMT5 MSH4 TAPBP TMEM40 RTBDN MEIOB TCL1A CLCC1 NUSAP1 ANKRD31 KLHDC10 GORASP1 GJA8 EIF4E G6PC3 KRT33B CRNN PSMB3 GLUL POU5F2 TBC1D30 SLC7A8 SLC1A2 MS4A1 PAGE1 SGCA SPRR2G RASL11A ADO UPB1 SMTNL1 RALGPS2

Column: 41419_2023_5788_MOESM3_ESM.txt--Unnamed_551
Caption: on five independent GBM expression datasets for all the human TFs [33] (Supplementary Table **S2**)  Supplementary Table S2
Genes (180): PLAGL2 ATOH8 GPATCH4 HEATR3 DNAJC5B MFGE8 BIN3 RPS4X SLC28A1 ZBTB2 SELL IMPG2 OR1A1 MEF2D EIF4E SPRR2G AHSP COL18A1 TGDS TBX3 ABAT KDM5C NAGLU ITGB7 GRK2 GPR21 ZNF419 NRXN2 CLIP3 PADI3 DNASE2 KIR2DS3 HLA-DRA CTSA RBP5 LAMB4 KHSRP TNKS TRPA1 TOP2B DEPDC7 MBP PSG11 SPDEF FGF8 PAPOLG TNFRSF13B FBXO2 NUFIP1 HMGB3 SEC61A2 MAST4 AQP2 SAP30L NKX3-1 PAOX HOXC8 SCAF1 NPM2 DNAAF1 ARK2N THOC6 ASAP3 MARK4 KRT73 CXCL5 RS1 CASS4 EXOG CD300LG EPHB2 ALDH3B1 HDGFL3 KRT85 HIPK4 DCLK2 HOXB6 TPO CDK5RAP3 C15orf62 PARP9 SRC PPP2R5A HLF TUBA8 SLC9A3 CSMD2 MYH14 TAGLN2 NR3C1 MLPH HSH2D CYP2E1 RIPPLY2 ADAM19 FLNB PIK3R4 PPP1CB AQP7 KCNA6 GLTPD2 TNFRSF8 GPR50 KCNG4 TMEM135 XCR1 UPK1A MST1R GLP1R AAR2 SAMD10 SYNGAP1 PDGFB CA3 KLHL29 MAPK9 TMEM165 KAT2A HTR1E PAGE4 GPATCH3 GRIN1 DYRK1B SLC39A8 CD300A LYG2 HPCAL4 WNT2 PPP3CB EPO ANO9 CABP1 KLRG1 COQ7 CARD14 SIGLEC7 ITIH1 ELP1 TCF3 POLQ PDCD6 SOX12 ESRRB PAK6 NKD1 TOLLIP PBX1 CACNA1F TMEM171 ACKR5 CAPN9 RNF123 TRADD PRB3 CCDC57 TNNI1 GIPR UNC5B GLP2R KEL PAK3 TMEM53 TPSG1 RYR2 MUC13 MTHFR CCDC178 OPTC PAX8 NCR2 DDO DHDH MAF MOB1A GPN3 CTIF ADRA1B AGER TPPP2 BMP5
